Source: Rummagene, which extracts columns of genes from supplementary tables. Genes are given as human symbols even where the study used another organism, and not in the table's order.

Genes (79): ACADM AHSG ALDH2 ANXA2 ATP1B2 ATP2B1 ATP6V1A BASP1 CA2 CAMK2B CANX CDK5 CYFIP2 DYNC1H1 EEF2 EIF3C EIF4A2 EPHB2 EPRS1 FASN FGG FKBP1A FTL GAP43 GLUL GPI GSK3B HADHB HINT1 HMGB2 IARS2 KHDRBS1 LDHA MAP2 MAPK4 MYEF2 MYO5A NBEA NONO NT5C2 PAK3 PFN2 PGK1 PPIA PPP1CB PSMB6 PSMC1 RAB3A RAB5A RAB6A RAN RPL13 RPL15 RPL17 RPL3 RPL31 RTN1 SDHA SNCB SOD1 SRM STMN1 SV2A TF TPM3 TUBA1A TUBA4A TUBB2A TUBB2B TUBB3 TUBB6 TUFM UBA5 UBE4B UBQLN2 UFM1 UGP2 VCP VIM
Column: table_s1_s8.xlsx-Table_S7-Table_S7_Human_disease_genes_orthologues_to_murine_genes_encoding_DEPs_of_Arx_KO_Y_and_Arx_GCG_7_Y_datasets
Caption: produced two distinct proteomic datasets, ArxKO/Y and Arx(GCG)7/Y, including 176 and 169 DEPs respectively (**Supplementary Material, Tables S1**)  Click here for additional data file

Paper: PMC9169459
